Paper: PMC7834218
Gene lists read by software from the paper's tables and supplementary files (Rummagene). Names were converted to human gene symbols, whatever the organism studied; row order is not kept.

Column: medscimonit-27-e928195.nxml--id
Caption: Identification of RBPs for gastric cancerDAZAP1MSI2RBMS1RBMS3METTL2BAKAP8REPIN1DZIP1DYNLL1GLE1FBXO17MRPL4QTRT1GTPBP3SMAD5ADARB1LENG9REXO1PEG10RNASE1HEXIM2LARP6TRIM25ZFP36TSEN54EZH2QKIISY1PPANRAVER1TRMT1FTOFAM98CTTF2PABPC5RBM15RPS4Y2ADAT3BICC1SURF6RPS23IFIT1NOVA1EIF1AD
Genes (44): BICC1, ISY1, GLE1, DZIP1, RNASE1, SURF6, DYNLL1, DAZAP1, MSI2, HEXIM2, SMAD5, ADAT3, METTL2B, IFIT1, LARP6, PEG10, NOVA1, FTO, ADARB1, REXO1, LENG9, REPIN1, RPS23, PPAN, EZH2, QKI, RBMS1, FBXO17, ZFP36, RPS4Y2, QTRT1, RBM15, TSEN54, RAVER1, AKAP8, TRMT1, RBMS3, MRPL4, GTPBP3, TTF2, TSLIG3C, EIF1AD, TRIM25, PABPC5
